Paper: PMC1713254
Gene lists read by software from the paper's tables and supplementary files (Rummagene). Names were converted to human gene symbols, whatever the organism studied; row order is not kept.

Column: pgen.0020221.st005.xls-tissue_specific_genes-gene
Caption: from nonbrain tissues is divided by the sum of the same count from brain (**Tables S5**)  Gene Sequences for Tissue-Specifically Expressed Gene According to mRNA Expression Data(429 KB XLS)  Click here for additional data file
Genes (187): A1BG, ACSM3, ACTA1, AGXT, AHSG, ALB, ALDH7A1, ALDOB, AMBP, ANAPC7, ANKRD7, APCS, APLP1, APOA2, APOC3, APOH, ARHGAP25, ARPP21, ARRDC3, ATP1A2, BOD1L2, BOLL, C8G, CABYR, CALML3, CALY, CAMK2B, CBFA2T3, CCL25, CCR9, CD1B, CD1E, CD209, CD8B, CEBPD, CEMIP, CHIT1, CHST7, CITED1, CKM, CMTM2, COXFA4L3, CR2, CRISP2, CSF2RB, CTSS, CXCL13, CXCL9, CYP1A2, CYP2A7, CYP2C8, CYP2C9, CYP2D6, CYP2E1, CYP4A11, CYP4A22, DCLK1, DEPP1, DNM1, DNTT, DYNLRB2, EVI2B, F12, F2, FABP1, FGA, FOSL2, FOXO1, FSCN3, GABBR2, GAD1, GAGE5, GAP43, GAPDHS, GC, GFAP, GPM6A, GPM6B, GREB1, GRIA2, GSG1, HPD, HPR, HPX, HRG, HSPB6, INA, INSL3, INSR, ITIH1, ITIH4, JCHAIN, KCNK4, KIF2B, KIF5C, KRT1, KRT14, KRT15, KRT19, KRT5, LAMA2, LDHC, LEF1, MAP3K5, MAPT, MARCO, MBP, MLF1, MS4A1, MYB, MYL2, NAMPT, NBL1, NCDN, NEFM, NID1, NR4A2, NUSAP1, ODF1, ODF2, OLFM1, ORM1, ORM2, PACSIN1, PBX3, PCP4, PDGFD, PDK4, PFN4, PGLYRP2, PHF7, PLA2G2A, PLCB1, PNMA2, PPP1R1B, PRM1, PRM2, PRND, PRSS16, RAG1, RARRES1, RGS4, RIMS3, ROPN1B, ROPN1L, RPL24, RRM2, RTN1, SDS, SERPINA1, SERPINA4, SERPINC1, SERPIND1, SLC1A3, SLC22A1, SLC24A3, SLC27A5, SLC6A16, SPATA6, STMN2, SYT1, TBATA, TCF7, TCP11, TDRKH, TENT5A, TFR2, THBS1, TMOD1, TNP1, TPTE, TRA, TRD, TRIM29, TRIM4, TTR, UBQLN3, UCHL1, VSNL1, VTN, YBX2, ZBED2, ZFP36L1, ZNF292, ZNF331, ZNF365, ZPBP
